Paper: PMC5699186
Gene lists read by software from the paper's tables and supplementary files (Rummagene). Names were converted to human gene symbols, whatever the organism studied; row order is not kept.

Column: zjev-6-1378056.nxml--Gene
Caption: SMPD1SMPD2SMPD3SMPD4GAPDH
Genes (5): GAPDH, SMPD1, SMPD2, SMPD3, SMPD4
